Paper: PMC7415571
Gene lists read by software from the paper's tables and supplementary files (Rummagene). Names were converted to human gene symbols, whatever the organism studied; row order is not kept.

Column: nihms-1587518.nxml--Unnamed_1
Caption: CN-LOH mutation had affected the inherited risk allele in a consistent way (Fig. 1, **Extended Data Table 1**)  Associations of mosaic CN-LOH mutations with inherited rare coding or splice variants in cis.P-values from two independent statistical tests are reported: (i) a two-sided Fisher’s exact test treating individuals with a mosaic CN-LOH mutation in cis as cases (n≥378,307 individuals varying slightly among tests; Supplementary Table 6); and (ii) a binomial test for biased allelic imbalance in heterozygous cases. Loci reaching genome-wide significance in the first test are reported. At these loci, additional independently associated coding or splice variants reaching Bonferroni significance are also reportedGeneFHNBNMRE11SH2B3MPLATMTM2D3
Genes (7): NBN, TM2D3, MRE11, SH2B3, FH, ATM, MPL
